Paper: PMC9800907
Source: Rummagene, which extracts columns of genes from supplementary tables. Genes are given as human symbols even where the study used another organism, and not in the table's order.

Column: 5925817.f4.docx-0-Gene
Caption: Supplementary Table 4: the 34 pyroptosis-associated genes for constructing prognostic models  Click here for additional data file
Genes (34): ADORA2A, GSDMB, MST1, NLRP13, TP53, TRPM2, TLR2, MELK, IRF3, BST2, UBE2D2, ELAVL1, ATG7, FNDC4, CDC37, NLRP1, TREM2, MKI67, GSDMD, JUN, IRF1, ZDHHC1, GLMN, PTGS2, HDAC6, GSDMA, PARP1, IL13RA2, CDK9, ADORA1, VIM, RIPK3, PTEN, CHMP1A

Column: 5925817.f3.docx-0-Gene
Caption: Supplementary Table 3: the 124 differentially expressed genes were identified in tumor tissue relative to normal tissue in the TCGA cohort  Click here for additional data file
Genes (50): DUOX1, CRTAC1, ADORA2B, FOXP3, FNDC5, CGAS, BCL2, DPP8, AKT1, CTSG, ERP44, ELANE, CPTP, CDC37, BNIP3, ADORA1, BSG, ATF6, ANO6, ASIC1, EEF2K, ELAVL1, BRCC3, APOL1, GJA1, CD274, CEBPB, AGER, FNDC4, CAMP, EGFR, ANXA2, BIRC3, E2F4, ACE2, CASP1, CASP8, DRD2, CHI3L1, BST2, CDK9, APOE, CASP6, FADD, ADORA2A, CASP5, BHLHE40, GLMN, GBP1, CAPN1

Column: 5925817.f3.docx-1-GPER1
Caption: Supplementary Table 3: the 124 differentially expressed genes were identified in tumor tissue relative to normal tissue in the TCGA cohort  Click here for additional data file
Genes (50): GSDME, JUN, SDHB, NR1H2, HDAC6, PCSK9, MALT1, NLRP13, POP1, HSP90AA1, PARP1, NEDD4, IFI16, MST1, HMGB1, NINJ1, NOS2, METTL3, PGF, RIPK3, IL18, IRAK3, IL1RN, PRKN, HSP90AB1, SERPINB1, NLRP7, ORMDL3, PTEN, NLRP1, PTGS2, P2RX7, NLRP9, NOS1, IL1B, MELK, PYCARD, NEK7, NCR1, IRF3, NFE2L2, GSDMB, GSDMD, IL13RA2, LYST, GSDMA, IKBKE, MKI67, NFKB1, IRF2

Column: 5925817.f3.docx-2-SESN2
Caption: Supplementary Table 3: the 124 differentially expressed genes were identified in tumor tissue relative to normal tissue in the TCGA cohort  Click here for additional data file
Genes (22): STXBP3, TP53, SLC16A4, TRPM2, UBE2D2, VIM, TLR2, TP63, SQSTM1, STK4, TREM2, ZBP1, VPS28, STXBP2, YWHAE, TUBB6, STING1, VPS4B, ZDHHC1, TNF, TRIM31, TXNIP
